Paper: PMC8286264
Source: Rummagene, which extracts columns of genes from supplementary tables. Genes are given as human symbols even where the study used another organism, and not in the table's order.

Column: v1.xml-Table_1-Gene
Genes (21): ABL1, ALG12, ANKRD11, BRCA2, DDX3X, EP300, FANCI, FOXP1, HCCS, KMT2D, LRP2, MCPH1, MED12, PDHA1, POGZ, RASA1, SLC2A10, SMARCA4, TCF12, TRAF7, ZFPM2

Column: v1.xml-Table_2-Gene
Genes (5): ALG12, BRCA2, EP300, FOXP1, SMARCA4

Column: v1.xml-Table_3-Gene
Genes (15): ANKRD11, DDX3X, DKC1, FANCI, FOXC2, IDS, LMX1B, MCPH1, MED12, PDHA1, RASA1, SMARCC2, SOS1, TCF12, TRAF7
